Gene lists read by software from the paper's tables and supplementary files (Rummagene). Names were converted to human gene symbols, whatever the organism studied; row order is not kept.

Genes (8): DSCAM, COL6A1, RIPPLY3, SNAP25, ZAP70, LEP, NPAS4, DPYSL4
Column: pgen.1003515.s014.docx-0-Gene
Caption: differentially methylated promoters were included in the GeneGO list with causal association to DS (**Table S5**)  Differentiated methylated genes with causal association to DS.(DOCX)  Click here for additional data file

Genes (5): REST, PAX2, VDR, PBX1, SP1
Column: pgen.1003515.s015.docx-0-Network_Object_Name
Caption: NRSF, were found to be enriched for differential promoter methylation in DS (Figure S9, **Table S6**)  Top 10 transcription factors whose target genes were either enriched or depleted for differentially methylated promoters in DS.(DOCX)  Click here for additional data file

Genes (9): REST, CES1, TET1, TET2, TFAP2E, CDH13, NDN, TET3, GAPDH
Column: pgen.1003515.s017.docx-0-Gene_Name
Caption: 1× Power SYBR Green Master Mix, 100 nM each of forward and reverse primers (**Table S8**)  Quantitative real-time PCR assays for gene expression validation.(DOCX)  Click here for additional data file

Paper: PMC3675012
